Paper: PMC10996668 (part 2 of 7)
Source: Rummagene, which extracts columns of genes from supplementary tables. Genes are given as human symbols even where the study used another organism, and not in the table's order.

Column: media-13.xlsx-SuppTable10a_AstroFindMarker-Gene
Genes (1491): AASS, ABCA1, ABCA3, ABCB7, ABCC4, ABCC9, ABCD2, ABCD4, ABHD2, ABR, ACACA, ACACB, ACAP2, ACO1, ACOT11, ACOX1, ACSBG1, ACSL3, ACSL6, ACSS1, ACSS3, ACTG1, ACTN1, ACTN2, ACTN4, ACVR1, ACYP2, ADAM12, ADAMTS17, ADAMTS9, ADARB2, ADCY2, ADCY8, ADCY9, ADGRA3, ADGRB3, ADGRG1, ADGRL3, ADGRV1, ADRA1A, AEBP1, AEBP2, AFDN, AFF1, AFF3, AFF4, AGAP1, AGBL4, AGT, AHCTF1, AHCYL1, AHCYL2, AHDC1, AHI1, AHNAK, AIG1, AKAP10, AKAP12, AKAP13, AKAP6, AKAP9, AKT3, ALCAM, ALDH1A1, ALDH1L1, ALPK1, AMER2, AMMECR1, AMOT, ANGPT1, ANGPTL4, ANK3, ANKDD1A, ANKFN1, ANKIB1, ANKRD11, ANKRD12, ANKRD13C, ANKRD26, ANKRD28, ANKRD36, ANKRD36C, ANKS1B, ANO4, ANO5, ANO6, ANOS1, ANTXR1, ANXA4, AOPEP, AP2B1, AP3B1, APBA2, APC, APIP, APOL6, APPL2, AQP4, ARAP2, ARB2A, ARHGAP24, ARHGAP26, ARHGAP29, ARHGAP31, ARHGAP32, ARHGAP35, ARHGAP39, ARHGAP42, ARHGAP5, ARHGEF11, ARHGEF12, ARHGEF26, ARHGEF3, ARHGEF4, ARHGEF7, ARID1A, ARID1B, ARID4B, ARID5B, ARIH1, ARL15, ARMC3, ARMC9, ARMH1, ARPP21, ARRB1, ARRDC3, ARRDC4, ASAP1, ASAP2, ASAP3, ASCC3, ASH1L, ASPH, ASPNAT, ASRGL1, ASTN1, ASTN2, ASXL1, ASXL2, ATF6, ATG7, ATL2, ATP10B, ATP11A, ATP13A3, ATP13A4, ATP1A2, ATP1B2, ATP2B2, ATP2B4, ATP2C1, ATP6V1H, ATP8A1, ATP9A, ATRNL1, ATXN1, ATXN7L1, AUH, AUTS2, AVL9, B3GAT2, B4GALT5, BAALC, BABAM2, BACH2, BAG3, BANP, BARD1, BAZ2B, BBOX1, BBS2, BBX, BCAS3, BCKDHB, BCL2, BCL6, BCLAF1, BCR, BHLHE40, BICC1, BICD1, BICRAL, BLTP1, BMPER, BMPR1A, BMPR1B, BMPR2, BNC2, BOC, BPTF, BRD4, BRINP2, BRINP3, BRWD1, BSG, BTBD7, BTRC, C1RL, C1S, C1orf21, C2orf72, C3orf70, CA8, CABIN1, CABLES1, CACHD1, CACNA1A, CACNA1B, CACNA1C, CACNA2D1, CACNA2D3, CACNB2, CADM1, CADM2, CADPS, CALN1, CAMK1D, CAMK2D, CAMK2G, CAMK4, CAMSAP2, CAPZA1, CARMIL1, CASK, CASP7, CAST, CBFB, CCAR1, CCDC14, CCDC6, CCDC88A, CCDC91, CCND3, CCNH, CCNL1, CCSER1, CD44, CD46, CD47, CD59, CD81, CD99, CDC14A, CDC14B, CDC42BPA, CDC7, CDH10, CDH4, CDHR3, CDK14, CDK8, CDON, CDYL, CEBPD, CECR2, CELF1, CELF2, CELF4, CEP112, CEP128, CEP350, CEP85L, CEPT1, CERS6, CFAP47, CFAP54, CGNL1, CHD2, CHD9, CHI3L1, CHKA, CHL1, CHST11, CHST3, CHST9, CHSY1, CKB, CLASP1, CLASP2, CLEC16A, CLIC4, CLIP1, CLIP4, CLU, CMIP, CMSS1, CMYA5, CNN3, CNNM2, CNTN1, CNTN4, CNTN5, CNTNAP2, CNTNAP3, CNTNAP3B, CNTNAP5, COG5, COL21A1, COL23A1, COL4A1, COL4A2, COL5A3, COLEC12, COMMD10, COP1, COQ8B, CORO2B, CPD, CPE, CPEB2, CPEB3, CPEB4, CPNE8, CRADD, CRB1, CRIM1, CRISPLD1, CRYAB, CRYBG3, CSGALNACT2, CSMD1, CSMD3, CSRNP3, CTDSP2, CTDSPL, CTIF, CTNNA1, CTNNA2, CTNNB1, CTNND2, CTXND1, CUX1, CXXC5, CYB5B, CYFIP2, CYP27A1, CYRIA, DAAM1, DAAM2, DAB1, DAB2IP, DAP3, DAPK1, DARS1, DBI, DCAF5, DCC, DCHS2, DCLK1, DCLK2, DDR2, DDX5, DENND4A, DEPP1, DGKB, DGKG, DGKZ, DHRSX, DHX36, DIAPH2, DICER1, DIO2, DIP2B, DIP2C, DISP3, DIXDC1, DLC1, DLG2, DLGAP1, DMD, DMTF1, DNAAF9, DNAH7, DNAJC6, DNER, DNM3, DOCK1, DOCK3, DOCK4, DOCK5, DPH6, DPP10, DPP6, DPY19L1, DPY19L3, DPYSL2, DPYSL3, DRC11, DSCAM, DSCAML1, DSE, DST, DTNA, DTNBP1, DUSP22, DYM, DYNC2H1, EEF2K, EEPD1, EFEMP1, EFNA5, EFR3A, EGFR, EHBP1, EHMT1, EIF3E, EIF4G3, ELF2, ELL2, ELMO2, ELN, ELOVL5, EMID1, ENOSF1, ENOX1, ENSA, ENTREP1, EPAS1, EPB41L2, EPB41L4A, EPHA4, EPHA6, EPHB1, EPM2A, EPS15, EPS15L1, EPS8, ERBB4, ERBIN, ERC1, ERC2, ERCC6L2, ESRRG, ETNPPL, ETV1, ETV6, EVA1C, EXOC6B, EXT1, EYA1, EYA2, F3, FABP5, FABP7, FAF1, FAM107A, FAM120B, FAM135A, FAM135B, FAM13A, FAM13C, FAM171A1, FAM171B, FAM184A, FAM20C, FAM222B, FAR1, FARP1, FAT3, FBN1, FBXL17, FBXL20, FBXO11, FCHSD2, FERMT2, FERRY3, FEZ2, FGD4, FGF1, FGF12, FGF14, FGF2, FGFR1, FGFR2, FGFR3, FGGY, FHIT, FHOD3, FIGN, FKBP5, FLOT1, FLOT2, FLRT2, FMN2, FMNL2, FN1, FNDC3B, FOS, FOSL2, FOXJ3, FOXN3, FOXO1, FOXO3, FOXP1, FREM2, FRMD4A, FRMD5, FRMPD2, FRMPD4, FRYL, FSTL1, FTCDNL1, FTH1, FTL, FTO, FUT9, FYB2, FYN, GAB1, GAB2, GABBR1, GABRA2, GABRB1, GABRB3, GADD45A, GADD45B, GALNT10, GALNT13, GALNT15, GALNT16, GALNT18, GALNTL6, GAN, GAPDH, GARNL3, GAS6, GBF1, GCC2, GCLM, GDAP1, GFAP, GFPT2, GFRA1, GHR, GINS3, GJA1, GLCCI1, GLG1, GLI2, GLI3, GLIS3, GLO1, GLRX, GLUL, GMPR, GNA12, GNA14, GNAO1, GNAQ, GNG7, GOLGA4, GOLGB1, GOLM2, GPAM, GPC4, GPC5, GPC6, GPCPD1, GPD2, GPHN, GPI, GPM6A, GPM6B, GPR155, GPR37L1, GPR75-ASB3, GPT2, GRAMD1B, GRAMD1C, GRIA1, GRIA2, GRID1, GRID2, GRIK1, GRIK2, GRIK4, GRIN2C, GRIP1, GRK3, GRM3, GRM5, GRM7, GSE1, GUCY1A1, HDAC4, HDAC8, HDAC9, HECTD4, HELB, HEPACAM, HERC1, HERC4, HGF, HIF1A, HIF3A, HILPDA, HIP1R, HIPK2, HIPK3, HIVEP2, HIVEP3, HK1, HMBOX1, HMGB1, HMGCLL1, HMGCS1, HNRNPC, HOPX, HPSE2, HS3ST3A1, HS3ST3B1, HS3ST5, HS6ST1, HS6ST3, HSD17B12, HSP90AA1, HSPA1A, HSPB8, HTRA1, HYDIN, ID2, ID3, ID4, IDI1, IFI16, IFITM3, IFNAR1, IFNGR2, IFT43, IFT88, IGF1R, IGFBP5, IGFBP7, IGSF11, IKZF2, IL1R1, IL1RAP, IL1RAPL1, IL6R, IL6ST, IMMP2L, INPP4B, INPP5F, INTS10, IQCJ-SCHIP1, IQCK, IRAG1, IRS2, ITFG1, ITGA6, ITGA7, ITGAV, ITGB1, ITGB4, ITGB8, ITGBL1, ITM2C, ITPK1, ITPKB, ITPKC, ITPR1, ITSN1, JAK1, JARID2, JAZF1, JMJD1C, JUN, JUNB, KALRN, KANK1, KATNAL2, KAZN, KBTBD12, KCND2, KCND3, KCNE4, KCNIP1, KCNIP4, KCNJ10, KCNMA1, KCNN2, KCNN3, KCNQ3, KCTD1, KCTD16, KCTD3, KCTD8, KDM4C, KDM5A, KDM6A, KHDRBS3, KIAA0586, KIAA0930, KIAA1217, KIAA1328, KIDINS220, KIF1B, KIF21A, KIF26B, KIF6, KITLG, KLF12, KLF7, KLF9, KLHL24, KLHL32, KMT2E, KREMEN1, L3MBTL4, LAMA1, LARGE1, LARP4, LDLR, LDLRAD3, LDLRAD4, LGALS3, LGI1, LGI4, LGR4, LHFPL3, LHFPL6, LIFR, LIMCH1, LIMK2, LIMS1, LIX1, LMNTD1, LMO2, LMO3, LMOD1, LPP, LRFN5, LRIG1, LRMDA, LRP1B, LRPPRC, LRRC3B, LRRC4C, LRRC7, LRRFIP2, LRRTM4, LSAMP, LTBP1, LYN, MACF1, MACROD2, MAGI2, MAML2, MAML3, MAN1A1, MAN1C1, MAOB, MAP2, MAP3K13, MAP3K14, MAP3K5, MAP4, MAP4K3, MAP4K4, MAP7, MAPK1IP1L, MAPK4, MAPRE2, MARCHF1, MARCHF3, MARCHF6, MARK3, MAST4, MATN2, MBD5, MBNL1, MBNL2, MCC, MDFIC, MDGA1, MDGA2, MDM2, ME1, MED12L, MED13, MED13L, MED27, MEGF10, MEGF11, MEIS1, MEIS2, MERTK, METTL15, METTL2B, MFAP3L, MFHAS1, MGA, MGAT4C, MGAT5, MGLL, MGST1, MICAL3, MICALL2, MID1, MIDEAS, MIDN, MINK1, MKLN1, MLLT3, MMD2, MMP16, MNAT1, MPDZ, MPZL1, MRTFA, MRTFB, MSRA, MSX1, MT-CO3, MT1G, MT1M, MT1X, MT2A, MTCL1, MTHFD1L, MTM1, MTMR1, MTMR10, MTMR3, MTR, MYH9, MYO10, MYO18A, MYO1E, MYO9A, MYT1L, N4BP2L1, NAALADL2, NACC2, NALCN, NALF1, NAMPT, NAV1, NAV2, NAV3, NBAS, NBEA, NCAN, NCEH1, NCKAP1, NCKAP5, NCOA1, NCOA7, NCOR1, NDRG1, NDRG2, NEDD4L, NEGR1, NEK6, NEK7, NEO1, NFAT5, NFE2L2, NFIA, NFIB, NHS, NHSL1, NKAIN2, NKAIN3, NLGN1, NLGN4X, NLGN4Y, NMD3, NOCT, NOD1, NOL10, NOL4, NOVA1, NPAS3, NPL, NR3C2, NRCAM, NRG2, NRP1, NRXN1, NRXN3, NSD3, NSMCE2, NT5C2, NTM, NTRK2, NTRK3, NUFIP2, NUMB, NUP98, NWD1, OAF, OGA, OGFRL1, OLFM2, OPCML, OPHN1, ORC3, OSBPL1A, OSBPL3, OSBPL6, OSGIN2, OSMR, OTUD7A, OTUD7B, OXR1, P2RX7, P2RY14, PACRG, PACS1, PALLD, PAM, PAMR1, PARD3, PARD3B, PARP9, PAXBP1, PBX1, PBX3, PCCA, PCDH15, PCDH7, PCF11, PCGF5, PCLO, PCM1, PCNX2, PCSK5, PDE3B, PDE4B, PDE4D, PDE4DIP, PDE7B, PDGFRB, PDLIM5, PDS5A, PDXK, PDZD2, PDZRN4, PEAK1, PER3, PEX5L, PFKFB2, PFKFB3, PGCKA1, PGK1, PHACTR1, PHACTR3, PHC2, PHC3, PHF14, PHF21A, PHF21B, PHIP, PHLDB1, PHLPP1, PHYHD1, PHYHIPL, PIAS1, PID1, PIK3C2A, PIK3IP1, PIK3R1, PIP4K2A, PIP5K1B, PIR, PITPNC1, PJA2, PKIA, PKM, PLAGL1, PLCB1, PLCE1, PLEC, PLEKHA5, PLEKHA6, PLEKHG1, PLOD2, PLPP1, PLPP3, PLSCR1, PLSCR4, PLXDC2, PLXNA2, PML, PMP2, PMP22, PNKD, PNPLA8, POLA1, POLK, POU2F1, POU6F2, PPARA, PPARGC1A, PPFIA1, PPFIA2, PPM1B, PPM1L, PPP1CB, PPP1R12A, PPP1R12B, PPP1R9A, PPP2R2A, PPP2R2B, PPP2R2C, PPP2R5C, PPP3CA, PPP3CC, PRAG1, PRCP, PRDM16, PREX2, PRICKLE2, PRKAG2, PRKCA, PRKCE, PRKG1, PRKN, PROS1, PRPSAP1, PRR5, PRRC2B, PRRC2C, PRRX1, PRTG, PSAT1, PSD2, PSD3, PSMA1, PSMG4, PTCH1, PTCHD1, PTGDS, PTK2, PTN, PTPN12, PTPN13, PTPN4, PTPN9, PTPRD, PTPRE, PTPRF, PTPRG, PTPRJ, PTPRK, PTPRN2, PTPRZ1, PTTG1IP, PXDC1, RAB11A, RAB11FIP2, RAB27A, RAB28, RAB31, RAB3GAP2, RAB5A, RAB7A, RABGAP1L, RAD51B, RALGAPA1, RALGAPA2, RALGDS, RANBP3L, RANBP9, RAP1B, RAPGEF2, RARS2, RASA3, RASD1, RASGRF1, RASL12, RBFOX1, RBFOX2, RBMS3, RBPMS, RELCH, RELL1, RERE, RERG, RETREG1, REV3L, RFTN1, RFTN2, RFX3, RFX4, RFX7, RGCC, RGL1, RGS12, RGS20, RGS7, RGS9, RHBDL3, RHEB, RHOB, RHOBTB3, RHOJ, RHPN1, RIGI, RIMS1, RIMS2, RIN2, RIPK2, RNF130, RNF144A, RNF150, RNF182, RNF19A, RNF217, RNF220, RNF38, RNPC3, ROBO1, ROBO2, RORA, RORB, RPTOR, RTN4, RUBCN, RUBCNL, RUFY3, RUNX1T1, RYBP, RYR3, S100B, SAMD12, SAMD4A, SAMD4B, SASH1, SBF2, SCAPER, SCARA3, SCD5, SCFD2, SCLT1, SCMH1, SDC4, SDCCAG8, SDK1, SEC14L1, SEL1L3, SEMA3A, SEMA3B, SEMA4B, SEMA5A, SEMA6A, SEMA6D, SENP7, SEPTIN11, SEPTIN7, SEPTIN9, SERGEF, SERINC5, SERPING1, SERPINI2, SESN1, SESN3, SETBP1, SETD2, SETD5, SEZ6L, SFMBT2, SFXN5, SGCD, SGIP1, SGK1, SGK3, SGMS1, SH3GL2, SH3GLB1, SH3PXD2B, SH3RF1, SH3RF3, SHANK2, SHISA5, SHISA6, SHROOM3, SHTN1, SIN3A, SIPA1L2, SLC15A2, SLC16A9, SLC1A2, SLC1A3, SLC1A4, SLC20A2, SLC22A23, SLC24A3, SLC24A4, SLC25A12, SLC25A18, SLC25A26, SLC25A37, SLC25A48, SLC35D4, SLC35F1, SLC35F5, SLC38A1, SLC39A11, SLC39A14, SLC43A2, SLC44A3, SLC4A4, SLC6A1, SLC6A11, SLC7A2, SLC8A1, SLC9A9, SLC9B2, SLCO1C1, SLCO3A1, SLF2, SLMAP, SMAD1, SMAD3, SMAD9, SMARCA1, SMARCA2, SMC5, SMG1, SMG6, SMIM12, SMURF2, SMYD3, SNAP25, SNAP91, SNCAIP, SND1, SNED1, SNORC, SNTA1, SNTB1, SNTG1, SNX13, SNX19, SOCS3, SOD2, SORBS1, SORBS3, SORCS2, SORT1, SOX5, SOX9, SP110, SPAG1, SPAG16, SPARC, SPATA6, SPECC1, SPIDR, SPOCK1, SPON1, SPPL2A, SPPL3, SPRED1, SPRED2, SPRING1, SQSTM1, SRGAP3, SRPK2, SRSF7, SSBP2, SSH2, SSX2IP, ST3GAL1, ST6GAL1, ST6GAL2, ST6GALNAC3, ST8SIA1, STAG1, STARD13, STAT3, STAT5B, STAU1, STK17B, STK24, STK3, STK32A, STOM, STUM, STX8, STXBP5, STXBP5L, SUGCT, SULF1, SUSD6, SYBU, SYNE1, SYNM, SYT11, SYT17, TAB2, TACC1, TAFA1, TAFA2, TAFA5, TANC1, TANK, TAOK1, TAOK3, TBC1D1, TBC1D15, TBC1D22A, TBC1D24, TBC1D5, TBCA, TBCK, TBL1X, TBL1XR1, TCF12, TCF4, TCF7L2, TEAD1, TENM2, TENM4, TENT2, TERF2IP, TEX2, TEX9, TFDP2, TGFB2, TGFBR3, THRB, THSD4, THSD7A, TIAM1, TIAM2, TIMP2, TIPARP, TLN2, TMBIM1, TMCC1, TMCC2, TMED10, TMEM108, TMEM117, TMEM132B, TMEM132C, TMEM132D, TMEM150C, TMEM164, TMEM165, TMEM178B, TMEM184B, TMEM87A, TMT1A, TMTC1, TMTC2, TNC, TNFRSF1A, TNIK, TNKS, TNR, TNRC6A, TNRC6B, TNRC6C, TNS1, TNS2, TNS3, TOGARAM2, TOM1L2, TOX, TP53, TP53BP2, TPCN1, TPD52L1, TPST1, TRAF3, TRAF3IP2, TRAK1, TRAPPC12, TRAPPC9, TRIM33, TRIM44, TRIM9, TRIO, TRIP12, TRMT9B, TRPM3, TRPM7, TRRAP, TSC22D1, TSHZ2, TSLIG1, TSPAN5, TTC19, TTC3, TTLL5, TTYH1, TUBB2B, TULP3, TXNIP, UBAC2, UBASH3B, UBC, UBE2B, UBE2D3, UBE2E2, UBE2H, UBR1, UBR3, UGCG, UGP2, ULK2, ULK4, UNC5C, UNC5D, UNC79, UNC80, USH1C, USP34, USP47, USP54, UST, UTRN, VAV2, VAV3, VCAN, VCL, VGLL4, VPS13B, VPS13C, VPS13D, VPS53, VTI1A, VWA3A, VWA8, VWCE, WARS1, WASF2, WASF3, WDFY3, WDR17, WDR45, WDR49, WIF1, WIPF1, WLS, WNK2, WSB1, WTAP, WWC1, WWOX, WWTR1, XKR4, XKR6, XRCC5, XYLT1, YAP1, YBX3, YLPM1, YTHDF1, YY1AP1, ZBTB16, ZBTB35, ZC2HC1A, ZC3H12C, ZCCHC24, ZCCHC7, ZDHHC2, ZEB1, ZEB2, ZFAND3, ZFAND5, ZFHX3, ZFHX4, ZFP36, ZFP36L1, ZFP36L2, ZFPM2, ZFYVE28, ZHX3, ZIC1, ZNF292, ZNF345, ZNF44, ZNF516, ZNF518A, ZNF608, ZNF638, ZNF704, ZNF708, ZNF721, ZNF790, ZNF98, ZNRF2, ZNRF3, ZSCAN18, ZSWIM6

Column: media-13.xlsx-SuppTable10b_AstroRHIvControl-Gene
Genes (600): AASS, ABCA1, ABCC9, ABCD2, ABCD4, ACOT11, ACSBG1, ACSL6, ACSS1, ACSS3, ACTN1, ACVR1, ADCY2, ADCY9, ADGRB3, ADGRV1, ADRA1A, AFF1, AFF4, AHCYL1, AHCYL2, AHI1, AKAP10, AKAP12, AKAP13, AKT3, ALCAM, ALDH1L1, ANGPTL4, ANK2, ANKRD11, ANKRD12, ANKRD28, ANKRD36C, ANO5, ANO6, ANOS1, ANTXR1, AOPEP, AP3B1, AP3B2, APOL6, ARHGAP35, ARHGAP39, ARHGEF3, ARHGEF4, ARID1A, ARID5B, ARL17B, ARRDC3, ASAP1, ASAP3, ASH1L, ASPH, ASRGL1, ASTN2, ASXL1, ATP10B, ATP11A, ATP13A4, ATP1A2, ATP2B4, ATP6V1H, ATP9B, AUH, B4GALT5, BAALC, BABAM2, BACH2, BAG3, BARD1, BCL2, BCL2L14, BCL6, BCLAF1, BCR, BICD1, BMP2K, BMPER, BMPR1A, BMPR1B, BMPR2, BOC, BRINP1, BRINP2, BRINP3, C1RL, C3orf70, CABIN1, CACHD1, CACNA1C, CACNA2D3, CACNB2, CADM2, CADPS, CALN1, CAMK2D, CAMK2G, CAMK4, CAST, CBFB, CD44, CD99, CDC14B, CDC7, CDH10, CDHR3, CEBPD, CECR2, CEP112, CEP350, CEP85L, CGNL1, CHD2, CHI3L1, CHKA, CHST11, CHST3, CHSY1, CKB, CLIC4, CLIP1, CLU, CLYBL, CMIP, CNN3, CNTN1, CNTNAP3, CNTNAP3B, COL4A2, COL5A3, COLEC12, CORO2B, CPEB4, CPNE8, CRB1, CRIM1, CRISPLD1, CRYBG3, CST3, CTNNA1, CTNNA2, CTNND2, CTXND1, CYB5B, DAAM1, DAAM2, DAB2IP, DCAF5, DDR2, DENND4A, DEPP1, DGKB, DICER1, DIP2B, DIP2C, DLC1, DNAAF9, DNER, DOCK4, DPP6, DPY19L1, DPY19L3, DPYSL2, DST, DTNA, EGFR, ELF2, ELL2, ENOSF1, ENTREP1, EPAS1, ERBIN, ESRRG, ETNPPL, ETV6, EVA1C, EXT1, F3, FAM107A, FAM120B, FAM135A, FAM171A1, FAM171B, FAM184A, FAM20C, FARP1, FAT3, FGF1, FGF2, FGFR1, FGFR2, FGFR3, FHIT, FIGN, FKBP5, FLOT2, FLRT2, FMN2, FMNL2, FN1, FNDC3B, FOXO1, FOXO3, FOXP1, FSTL1, FUT9, FYN, GAB1, GAB2, GABBR1, GABRA2, GADD45A, GADD45B, GALNT16, GALNT18, GFAP, GFRA1, GJA1, GLG1, GLI2, GLI3, GLIS3, GNA12, GNA14, GPCPD1, GPHN, GPI, GPM6A, GPM6B, GPT2, GRAMD1C, GRAMD2B, GRIA2, GRIA4, GRM3, HDAC4, HELB, HEPN1, HILPDA, HIP1R, HIPK2, HIPK3, HIVEP2, HK1, HMBOX1, HNRNPC, HOPX, HPSE2, HS3ST5, HSP90AA1, IGF1R, IGFBP7, IL1R1, IL6R, IMMP2L, INPP5F, INTS10, IRAG1, IRS2, ITGA6, ITGAV, ITGB4, ITPKB, ITPKC, ITSN1, JAK1, JARID2, KALRN, KANSL1, KCND3, KCNMA1, KCNQ3, KCTD3, KDM4C, KIAA0586, KIF1B, KLF7, KLKB1, LDLR, LDLRAD3, LDLRAD4, LGALS3, LGI1, LHFPL6, LIFR, LIMK2, LIMS1, LMO3, LPP, LRIG1, LRMDA, LRRC3B, LRRC4C, LRRC7, LRRN1, LRRTM4, LUC7L3, MACF1, MAN1C1, MAOB, MAP3K13, MAP3K14, MAP3K5, MAP4, MAP4K4, MAP7, MAPK4, MAPRE2, MAPT, MARCHF3, MARK3, MAST4, MBNL1, MBNL2, MCC, MDM2, MED12L, MED13L, MEGF10, MFAP3L, MFHAS1, MGA, MGAT4C, MIDN, MINK1, MRTFB, MSRA, MT-ATP6, MT-CO1, MT-CO2, MT-CO3, MT-ND4, MT1M, MT1X, MTHFD1L, MTMR3, MTR, MYH9, MYO10, MYO1E, MYO9A, NAMPT, NAV1, NAV2, NCKAP5, NCOR1, NDRG1, NDRG2, NEK6, NEO1, NFAT5, NFIA, NFIB, NHSL1, NKAIN3, NOD1, NRCAM, NRG2, NRP1, NRXN1, NSD3, NT5C2, NTM, NTRK2, NTRK3, OGA, OPHN1, OSBPL3, OSBPL6, OSMR, OTUD7B, PALLD, PAM, PARD3B, PBX1, PCCA, PCGF5, PCLO, PDE3B, PDE7B, PDZD2, PER3, PFKFB3, PGCKA1, PHACTR3, PHF21A, PHF21B, PHLPP1, PIK3C2A, PIK3R1, PIP4K2A, PITPNC1, PLAGL1, PLD5, PLEKHA6, PLEKHG1, PLOD2, PLPP3, PLSCR1, PLSCR4, PML, PMP22, PNPLA8, PON2, POU6F2, PPARGC1A, PPFIA1, PPM1K, PPP1CB, PPP1R9A, PPP2R5C, PPP3CC, PRAG1, PRDM16, PRKCA, PROS1, PRRC2B, PRRX1, PSD2, PSMG4, PTCHD1, PTN, PTPN9, PTPRD, PTPRF, RAB11A, RALGAPA2, RALGDS, RANBP9, RASD1, RBFOX2, RBMS3, RBPMS, RDX, RELL1, RETREG1, REV3L, RFTN1, RFX4, RGCC, RGL1, RGS20, RGS7, RHBDL3, RHOBTB3, RIGI, RIMS1, RIN2, RNF150, RNF182, RNF19A, RNF217, RORA, RORB, RTN4, RUFY3, RUNX1T1, RYR3, S100B, SAMD4A, SAMD4B, SCARA3, SEC14L1, SEMA4B, SEPTIN9, SERGEF, SERINC5, SERPING1, SETD5, SFMBT2, SFXN5, SGCD, SGK3, SHROOM3, SLC15A2, SLC1A2, SLC1A3, SLC20A2, SLC22A23, SLC24A3, SLC25A18, SLC25A37, SLC35D4, SLC38A1, SLC39A14, SLC43A2, SLC44A3, SLC4A4, SLC6A11, SLC7A11, SLC9A9, SLC9B2, SLF2, SMAD1, SMAD3, SMG6, SMURF2, SND1, SOD2, SORBS1, SP110, SPARCL1, SPATA6, SPOCK1, SSBP2, ST3GAL1, ST6GAL1, ST8SIA1, STAT3, STAU1, STK24, STK3, STOM, STUM, STXBP5, SULF1, SUSD6, SYBU, SYT17, TAB2, TAFA1, TANC1, TBC1D15, TBC1D22A, TBL1X, TCF7L2, TENM4, TGFBR3, TIPARP, TLN2, TMBIM1, TMCC2, TMEM132B, TMEM132C, TMEM164, TMEM184B, TMTC1, TMTC2, TNIK, TNRC6A, TNS2, TP53, TPCN1, TPD52L1, TPST1, TRAF3, TRIO, TRPM3, TSC22D1, TTC19, TTC7B, TULP3, TXNIP, UBAC2, UBASH3B, UBE2B, UBE2D3, UBE2H, UGCG, ULK2, UNC5C, UNC5D, UNC80, UTRN, VAV2, VAV3, VPS13D, WARS1, WASF2, WASF3, WIF1, WIPF1, WLS, WTAP, WWOX, WWTR1, XPO1, YAP1, YBX3, YTHDF1, ZBTB16, ZCCHC24, ZDHHC2, ZFHX3, ZFP36, ZFP36L2, ZFYVE28, ZIC1, ZNF292, ZNF345, ZNF44, ZNF516, ZNF608, ZNF638, ZNF708, ZNF721, ZNF98, ZNRF3, ZSWIM6

Column: media-13.xlsx-SuppTable10c_AstroCTEvControl-Gene
Genes (566): AASS, ABCC9, ACSBG1, ACSS3, ACTB, ACTG1, ADAMTS17, ADCY2, ADCY8, ADGRA3, ADGRL3, AFDN, AFF1, AFF4, AGBL4, AGT, AHCYL1, AHI1, AHNAK, AIG1, AKAP10, AKAP12, AKAP13, AKT3, ALDH1L1, ALDOC, ANKRD12, ANKRD28, ANKRD36, ANKRD36C, ANKRD44, APIP, APOE, ARB2A, ARGLU1, ARHGAP24, ARHGAP26, ARHGAP35, ARHGEF3, ARID1B, ARID4B, ARIH1, ARL17B, ARMH3, ASH1L, ASPH, ASPNAT, ATE1, ATF6, ATG7, ATOSA, ATP10B, ATP1B2, ATP5ME, ATP9A, ATP9B, ATXN1, AUH, AVL9, BAALC, BABAM2, BACH2, BAG3, BBX, BCAS3, BCKDHB, BCL2, BCL2L14, BCL6, BICD1, BLTP1, BMPR1B, BMPR2, BOC, BOD1L1, BRINP1, BSG, C1orf21, C3orf70, CAB39L, CABLES1, CACHD1, CACNA2D3, CACNB2, CADM1, CADM2, CAMK2D, CAMK2G, CBFA2T2, CCDC88A, CCDC91, CCND3, CD81, CDC14A, CDC42BPA, CDH2, CDH20, CDK14, CDK19, CDKAL1, CELF2, CEP112, CEP128, CEP170, CEP350, CGNL1, CHD2, CHD6, CLASP1, CLIC4, CLIP1, CLIP4, CLU, CMSS1, CNN3, CNOT4, CNTN1, CNTNAP3, CNTNAP3B, COG5, COL5A3, COLEC12, CPE, CPEB3, CPEB4, CPNE8, CPQ, CRIM1, CSGALNACT1, CSRP1, CSTPP1, CTNNA1, CTSD, CYB5B, DAAM1, DAAM2, DCHS2, DCLK1, DENND1A, DENND4A, DHRSX, DIP2B, DLC1, DLG2, DMGDH, DNAH7, DNM3, DOCK1, DOCK4, DPP6, DPYSL2, DRC11, DST, DTNA, DTNB, DYM, EEF2K, EFEMP1, EFR3A, EGLN3, ELF2, ELOVL5, ENTREP1, EPHA4, EPHA6, EPHX1, EPS15, ERBB4, ERBIN, ERC1, ETNPPL, ETV6, EXOC4, EYA1, FAF1, FAM107A, FAM135A, FAM13C, FAM193A, FARP1, FBXL17, FBXL20, FBXO42, FCHSD2, FGD4, FGF2, FGFR2, FIGN, FKBP5, FLRT2, FMN2, FNBP1, FNDC3B, FOXG1, FOXO1, FOXO3, FOXP1, FRMD4A, FTH1, FTO, FUT8, FYN, GAB1, GAB2, GABBR1, GABRB1, GABRG1, GAN, GAREM1, GFAP, GIGYF2, GJA1, GLG1, GLIS3, GLUL, GNA12, GNA14, GNAQ, GOLGA4, GPHN, GPR37L1, GPT2, GRAMD2B, GRIA1, GRIA2, GRIA4, HDAC8, HDDC2, HEPACAM, HIF3A, HIP1R, HIPK2, HIPK3, HIVEP2, HMBOX1, HPSE2, HSD17B12, IFT88, IGF1R, IGFBP7, INSR, INTU, IRAG1, IRS2, ITFG1, ITGA7, ITGB4, ITGB8, ITM2C, ITPKB, ITSN1, JARID2, JMJD1C, KALRN, KANSL1, KCND3, KCNQ3, KDM4C, KDM6A, KIAA1328, KLF7, KLF9, KLHL32, LDLRAD4, LGR4, LHFPL6, LIN52, LONP2, LPP, LRIG1, LRP1B, LRRC1, LRRC7, LRRTM4, LUC7L3, LYPD6, MACROD2, MAGI2, MAGI3, MAML2, MAOB, MAP2K5, MAP3K5, MAP4, MAP4K4, MAP4K5, MAP7, MAPRE2, MARCHF6, MARK3, MAST4, MBD5, MBNL2, MED12L, MED13L, MEIS2, MERTK, METTL15, MFHAS1, MGAT4C, MINK1, MKLN1, MMD2, MRAS, MRTFB, MT-ATP6, MT-CO1, MT-CO2, MT-CO3, MT-ND1, MT-ND3, MT3, MTHFD1L, MTM1, MTMR1, MTUS1, MYO9A, NADK2, NALCN, NAV2, NBEA, NCAN, NCOA1, NCOR1, NDRG2, NEBL, NEK7, NEO1, NFAT5, NFE2L2, NFIA, NFIB, NMD3, NOL4, NPAS3, NR3C2, NRCAM, NRP1, NSD3, NSMCE2, NTRK3, OGA, OPHN1, OSBPL11, OSBPL1A, OSMR, OTUD7A, OTUD7B, P2RY14, PALLD, PAM, PARD3, PARD3B, PATJ, PBXIP1, PCCA, PCDH7, PCGF5, PCLO, PCNX1, PDE4D, PDE5A, PDLIM5, PDS5A, PDZRN4, PHF21A, PIAS1, PIGN, PIK3IP1, PIP4K2A, PIR, PITPNC1, PLCB1, PLCH1, PLD5, PLEKHA5, PLEKHG1, PLSCR4, PMP22, PNISR, PNPLA8, POGZ, POLA1, POU2F1, PPFIA2, PPP1R12B, PPP2R2B, PPP2R5C, PREX2, PRKCA, PRKG1, PRKN, PRRC2B, PSAP, PSD2, PSD3, PSMG4, PSPC1, PTCHD1, PTPN13, PTPN9, PTPRK, PTPRM, PTPRZ1, PUM1, RAB30, RAD51B, RANBP3L, RAPGEF2, RAPGEF3, RB1CC1, RBMS3, RDX, REPS1, RERE, RERG, REV3L, RFX3, RFX4, RGL1, RHOBTB3, RHOT1, RIN2, RIPOR2, RNF150, RNF19A, RNF220, RPL23A, RPS25, RPS27, RUFY3, RYR3, S100B, SAMD4A, SASH1, SAT1, SBF2, SCAPER, SCARA3, SDC4, SDCCAG8, SEMA4B, SEMA5A, SENP5, SERGEF, SERINC5, SERPINE2, SETD2, SFXN5, SGK3, SGMS1, SHISA6, SHOC1, SIK3, SLC14A1, SLC1A3, SLC1A4, SLC20A2, SLC22A15, SLC38A1, SLC39A11, SLC44A2, SLC44A3, SLC4A4, SLC7A11, SLC7A2, SLC9A9, SMAD1, SND1, SON, SORBS1, SORT1, SOX5, SOX6, SOX9, SPARCL1, SPON1, SPPL3, SSBP2, ST7, ST8SIA1, STARD13, STAT3, STK3, STON2, STOX1, STRN3, STXBP5, STXBP6, SYBU, SYT17, TAB2, TAFA1, TAOK1, TBL1X, TCF4, TCF7L2, TEAD1, TEX9, TFDP2, TGFB2, TGFBR3, THSD7A, TJP1, TMBIM1, TMBIM6, TMCC1, TMEM117, TMEM132B, TMEM132C, TMEM164, TMTC2, TNIK, TNKS, TNRC6B, TNRC6C, TOX, TPD52L1, TPST1, TRIO, TRPC1, TRPS1, TSC22D1, TSPAN5, TTC28, TTN, TTYH1, TUBB2B, TULP3, TXNIP, UBAC2, UBE2E3, UBE2H, UBE2R2, ULK2, UNC5C, UNC5D, UPF3A, USP47, USP54, UTRN, UTY, VPS13B, VPS13D, VSIR, VTI1A, WASF2, WBP2NL, WDFY2, WDFY3, WDR59, WFS1, WLS, WWTR1, YAP1, ZBTB16, ZBTB20, ZCCHC7, ZFAND3, ZFHX3, ZFP36L1, ZFPM2, ZNF254, ZNF438, ZNF608, ZNF98

Column: media-13.xlsx-SuppTable10d_AstroCTEvRHI-Gene
Genes (422): ABCC9, ABI2, ACOT11, ACTB, ADAMTS17, ADCY2, ADGRB3, ADGRV1, AGT, AHCYL2, AKT3, ALCAM, ALDH7A1, AMOT, ANGPTL4, ANK2, ANKRD44, ANKS1B, ANO5, ANO6, AP3B1, AP3B2, APOE, ARHGAP24, ARHGEF3, ARHGEF4, ASPNAT, ASTN1, ASTN2, ATG7, ATP11A, ATP13A4, ATP1A2, ATP2B4, ATP8A1, BAALC, BAG3, BBS2, BCAS3, BCKDHB, BCL6, BCR, BMP2K, BRINP2, BRINP3, BSG, C1orf21, CABLES1, CACHD1, CACNA1C, CACNB2, CADM1, CADM2, CAMK2G, CAMK4, CAMKMT, CARMIL1, CCDC91, CCND3, CD44, CD81, CDC42BPA, CDH10, CDH2, CDH20, CDH4, CDHR3, CEBPD, CELF2, CGNL1, CHI3L1, CHKA, CKB, CLIC4, CLIP4, CLU, CMIP, CNN3, CNTN1, COLEC12, CPE, CPEB3, CPNE8, CPQ, CRB1, CRIM1, CRISPLD1, CSGALNACT1, CSRP1, CST3, CSTPP1, CTDSPL, CTNNA2, CTNND2, CTSD, DAB2IP, DDIT4, DENND1A, DGKB, DGKG, DICER1, DLC1, DMD, DMGDH, DNAH7, DNER, DNM3, DOCK5, DPP6, DST, EFEMP1, EGFR, EGLN3, ELL2, ENTREP1, EPAS1, EPHA4, EPHA6, EPS15, ERBB4, ESRRG, ETNPPL, ETV6, EXOC4, EYA1, EYA2, F3, FAM171A1, FAM171B, FAM20C, FBXL17, FBXL7, FER, FGD4, FGD6, FGF2, FGFR3, FHIT, FHOD3, FKBP5, FLRT2, FMNL2, FN1, FNBP1, FOXN3, FRS2, FTH1, FUT9, FYN, GABBR1, GABRA2, GABRB1, GADD45A, GADD45B, GALNT16, GALNT18, GAREM1, GFAP, GFRA1, GJA1, GLCCI1, GLI2, GLI3, GLRX, GLUL, GNAQ, GPC5, GPCPD1, GPI, GPM6A, GPM6B, GPR37L1, GPR75-ASB3, GRAMD1C, GRAMD2B, GRK3, GRM3, HEPACAM, HEPN1, HIF3A, HILPDA, HIPK3, HOPX, HPSE2, HS3ST5, IGF1R, IGSF11, IMMP2L, INPP5F, INTS10, ITFG1, ITGB8, ITPKC, ITSN1, KCND3, KCNMA1, KCNN3, KCNQ3, KCTD3, KCTD8, KIAA1958, KIF13A, KIF1B, KLF12, KLHL32, LAMA1, LDLRAD3, LDLRAD4, LGALS3, LGI1, LGR4, LIMS1, LMO3, LRBA, LRIG1, LRP1B, LRRC3B, LRRC4C, LRRC8A, LRRTM4, LSAMP, LYPD6, MACF1, MAGI2, MAN1C1, MAOB, MAP2K5, MAP3K13, MAP3K14, MAPK10, MAPRE2, MARCHF3, MARCHF6, MEGF10, MEGF11, MEIS2, MERTK, MFAP3L, MFHAS1, MGAT4C, MID1, MLC1, MRAS, MRTFB, MT-ATP6, MT-CO1, MT1X, MT2A, MTSS2, MYH9, NADK2, NAMPT, NAV1, NAV3, NCAM1, NCAM2, NCKAP5, NDRG1, NEBL, NEK6, NFIA, NFIB, NHSL1, NKAIN3, NOTCH2, NRG2, NRG3, NRP1, NRXN1, NTRK2, NWD1, OSBPL11, OSMR, PARD3, PBX1, PBXIP1, PCDH7, PCDH9, PCLO, PDE3A, PDE4D, PDE4DIP, PDE7B, PDLIM5, PGCKA1, PHACTR3, PHLPP1, PIK3C2A, PIK3R1, PLAGL1, PLCB1, PLCH1, PLOD2, PLPP1, PLPP3, PLSCR1, PLSCR4, PON2, POU2F1, POU6F2, PPARGC1A, PPFIA1, PPFIA2, PPP1R1B, PPP1R9A, PRAG1, PRKG1, PRKN, PSAP, PTCH1, PTPRD, PTPRG, PTPRZ1, QKI, RAB11A, RAB30, RALGDS, RANBP3L, RAPGEF2, RELL1, REPS1, RERG, RFTN2, RFX3, RGL1, RGS20, RHBDL3, RHOT1, RORA, RORB, RPS25, RPS27, SAMD4A, SASH1, SAT1, SCARA3, SDC4, SERPINE2, SESN3, SGCD, SGIP1, SGK3, SH3RF1, SHROOM3, SIK3, SLC14A1, SLC15A2, SLC18B1, SLC1A2, SLC1A4, SLC25A33, SLC25A37, SLC35F1, SLC39A11, SLC39A14, SLC44A3, SLC6A11, SLC7A11, SMAD3, SMYD3, SNTA1, SOD2, SORBS1, SOX6, SPARCL1, SPON1, SPPL3, SRGAP1, ST3GAL1, ST7, ST8SIA1, STK24, STON2, STOX1, STXBP6, SUMF1, SUSD6, TBC1D5, TCF4, TENM2, TENM4, TIPARP, TMBIM6, TMEM164, TMT1A, TMTC2, TNIK, TNKS, TNRC6A, TNRC6B, TNS2, TOX, TPD52L1, TPST1, TRPM3, TRPS1, TSC22D2, TTC28, TTYH1, UBASH3B, VAV3, WIPF1, WWOX, XPO1, YBX3, YTHDF1, ZBTB20, ZC3H12C, ZCCHC24, ZCCHC7, ZFAND3, ZFAND6, ZFHX4, ZFP36, ZFP36L1, ZFPM2, ZFYVE28, ZIC1, ZNF521, ZNF609, ZNRF3, ZSWIM6

Column: media-13.xlsx-SuppTable10e_AstroRHICTEvCtrl-Gene
Genes (487): AASS, ABCC9, ABCD2, ACOT11, ACSBG1, ACSL6, ACSS1, ACSS3, ADCY2, ADCY8, ADCY9, ADGRL3, ADRA1A, AFDN, AFF1, AFF4, AGBL4, AGT, AHCYL1, AHI1, AHNAK, AKAP10, AKAP12, AKAP13, AKT3, ALDH1L1, ANGPTL4, ANKRD12, ANKRD28, ANKRD36C, ANO5, ANO6, ANOS1, ANTXR1, AOPEP, AP3B1, APOE, ARGLU1, ARHGAP26, ARHGAP35, ARHGEF3, ARID1A, ARID1B, ARID5B, ARL17B, ASAP1, ASAP3, ASH1L, ASPH, ASTN2, ATG7, ATP10B, ATP13A4, ATP1A2, ATP1B2, ATP2B4, ATP9B, ATXN1, AUH, BAALC, BABAM2, BACH2, BAG3, BARD1, BBX, BCL2, BCL2L14, BCL6, BICD1, BMPR1A, BMPR1B, BMPR2, BOC, BOD1L1, BRINP1, BRINP2, BSG, C3orf70, CABLES1, CACHD1, CACNA1C, CACNA2D3, CACNB2, CADM1, CAMK2D, CAMK2G, CAST, CCDC88A, CD44, CD81, CD99, CDC14A, CDC14B, CDC42BPA, CEBPD, CECR2, CEP112, CEP350, CGNL1, CHD2, CHI3L1, CLIC4, CLIP1, CLIP4, CLU, CLYBL, CMIP, CMSS1, CNN3, CNTNAP3, CNTNAP3B, COG5, COL4A2, COL5A3, COLEC12, CPEB4, CPNE8, CPQ, CRIM1, CRISPLD1, CRYBG3, CTNNA1, CTNNA2, CYB5B, DAAM1, DAAM2, DAB2IP, DDR2, DENND4A, DEPP1, DGKB, DHRSX, DIP2B, DIP2C, DLC1, DLG2, DNAAF9, DNAH7, DOCK4, DPP6, DPYSL2, DRC11, DST, DTNA, DYM, ELF2, ELL2, ELOVL5, ENOSF1, ENTREP1, EPHA6, ERBIN, ERC1, ETV6, F3, FAM107A, FAM120B, FAM135A, FAM13C, FAM171B, FAM20C, FARP1, FAT3, FCHSD2, FGD4, FGF1, FGF2, FGFR2, FHIT, FIGN, FKBP5, FMN2, FNBP1, FNDC3B, FOXG1, FOXO1, FOXO3, FOXP1, FTH1, FTO, FYN, GAB1, GAB2, GABBR1, GFAP, GFRA1, GLG1, GLI2, GLIS3, GNA12, GNA14, GOLGA4, GPHN, GPM6B, GPT2, GRIA2, GRIA4, HDAC8, HILPDA, HIP1R, HIPK2, HIPK3, HIVEP2, HMBOX1, HOPX, HPSE2, HSD17B12, HSP90AA1, IFT88, IGF1R, IGFBP7, IL6R, IMMP2L, INPP5F, INSR, INTS10, IRAG1, IRS2, ITFG1, ITGA7, ITGB4, ITPKB, ITPKC, ITSN1, JAK1, JARID2, KALRN, KANSL1, KCND3, KCNQ3, KCTD3, KDM4C, KDM6A, KIAA0586, KIAA1328, KLF7, LDLRAD4, LGALS3, LGR4, LHFPL6, LIFR, LIMK2, LIMS1, LMO3, LONP2, LPP, LRIG1, LRRC3B, LRRC4C, LRRC7, LRRTM4, LUC7L3, MACF1, MAML2, MAOB, MAP2K5, MAP3K14, MAP3K5, MAP4, MAP4K4, MAP7, MAPRE2, MARCHF3, MARCHF6, MARK3, MAST4, MBNL1, MBNL2, MED12L, MED13L, MEIS2, MERTK, MFHAS1, MINK1, MKLN1, MRTFB, MSRA, MT-CO1, MT-CO2, MT-CO3, MT-ND1, MT-ND3, MT-ND4, MT1X, MT3, MTHFD1L, MTM1, MTMR1, MTMR3, MYH9, MYO9A, NAMPT, NAV2, NCAN, NCKAP5, NCOR1, NDRG1, NDRG2, NEK7, NEO1, NFAT5, NFE2L2, NFIA, NKAIN3, NPAS3, NRCAM, NRP1, NRXN1, NSD3, NT5C2, NTM, NTRK2, NTRK3, OGA, OPHN1, OSBPL11, OSBPL3, OSMR, OTUD7B, PALLD, PAM, PARD3, PARD3B, PCCA, PCGF5, PCLO, PDZRN4, PFKFB3, PGCKA1, PHACTR3, PHF21A, PHLPP1, PIAS1, PIK3R1, PIP4K2A, PIR, PITPNC1, PLAGL1, PLCB1, PLD5, PLEKHA5, PLEKHA6, PLEKHG1, PLOD2, PLSCR1, PLSCR4, PMP22, PNPLA8, PPFIA1, PPFIA2, PPP1R12B, PPP1R9A, PPP2R5C, PREX2, PRKCA, PROS1, PRRC2B, PRRX1, PSD2, PSMG4, PTCHD1, PTPN9, PTPRF, PTPRM, RALGDS, RANBP9, RBFOX2, RBMS3, RDX, RERE, RERG, REV3L, RFX4, RGL1, RGS20, RGS7, RHOBTB3, RIN2, RNF150, RNF19A, RUFY3, RYR3, S100B, SAMD4A, SAT1, SBF2, SCARA3, SEMA4B, SENP5, SERGEF, SERINC5, SFXN5, SGMS1, SHISA6, SHOC1, SLC14A1, SLC15A2, SLC1A3, SLC20A2, SLC25A18, SLC35D4, SLC38A1, SLC39A14, SLC43A2, SLC44A3, SLC4A4, SLC9A9, SMAD1, SMAD3, SMG6, SMURF2, SND1, SOD2, SORBS1, SOX9, SSBP2, ST8SIA1, STARD13, STAT3, STK24, STK3, STOM, STON2, STOX1, STXBP5, SYBU, SYT17, TAB2, TAFA1, TANC1, TBL1X, TCF7L2, TEX9, TGFB2, TGFBR3, TMBIM1, TMCC1, TMEM132B, TMEM132C, TMEM164, TMTC1, TMTC2, TNKS, TNRC6B, TPCN1, TPD52L1, TPST1, TRAF3, TRIO, TRPM3, TSC22D1, TULP3, TXNIP, UBAC2, UBE2B, UBE2H, ULK2, UNC5C, UNC5D, UTRN, VAV3, VPS13B, VPS13D, VTI1A, WASF2, WASF3, WDFY3, WIF1, WLS, WWOX, WWTR1, YAP1, YBX3, YTHDF1, ZBTB16, ZCCHC24, ZFHX3, ZFP36, ZFP36L1, ZFP36L2, ZFYVE28, ZIC1, ZNF292, ZNF438, ZNF608, ZNF98, ZSWIM6
